Source: Rummagene, which extracts columns of genes from supplementary tables. Genes are given as human symbols even where the study used another organism, and not in the table's order.

Genes (760): AAK1, ABCA5, ABCB4, ABLIM1, ABRAXAS1, ABTB3, ACSL3, ACSL4, ACTC1, ADA2, ADAM28, ADAM33, ADAMTSL4, ADD1, AEBP2, AFF2, AFF3, AIF1, AKAP19, AMZ2, ANAPC10, ANAPC15, ANGEL1, ANGEL2, ANK3, ANKRD10, ANKRD36B, ANKRD44, ANLN, ANO2, ANTXR2, ANXA3, AOPEP, AP4M1, APLF, ARAP2, ARHGAP17, ARHGAP6, ARHGEF6, ARK2N, ARL17A, ARL4A, ARL6, ASH2L, ASPM, ATAD1, ATAD2, ATAD2B, ATF7IP, ATG14, ATM, ATP23, ATP5F1E, ATP5MC2, ATP5MJ, ATP8A1, ATR, ATRX, ATXN2L, ATXN7L1, AURKA, AXL, BACH2, BAIAP3, BARD1, BCAS3, BCL2L14, BDP1, BEND2, BNIP3L, BORA, BPI, BRCA2, BRIP1, BTG3, BUB1, C16orf89, C1QTNF6, C8orf48, CACUL1, CALD1, CALM1, CAMK2D, CAPN3, CAPRIN2, CASP8, CBLB, CCDC14, CCDC7, CCDC93, CCM2, CCNB1, CCNH, CCPG1, CCSER2, CD109, CD47, CD84, CD96, CD99L2, CDC14A, CDC42, CDC42BPA, CDK13, CDK5RAP2, CDK8, CDKL3, CDKN3, CDYL, CEACAM6, CELF2, CENATAC, CENPC, CENPE, CENPF, CENPI, CEP120, CEP135, CEP162, CEP57L1, CEP70, CEP85, CEP85L, CEP89, CFAP161, CFAP44, CFTR, CHORDC1, CHURC1, CISD2, CLEC2D, CLEC5A, CLIC2, CLIP4, CLSPN, CLTA, CLYBL, CMAS, CNOT6L, CNPY4, CNST, CNTLN, COA1, COASY, COL19A1, COL24A1, COL6A3, COPS9, COX11, COX6C, COXFA4, CRACR2A, CREG1, CRLS1, CRYBB1, CRYGS, CRYZL1, CSE1L, CSGALNACT1, CSTA, CSTF3, CTDP1, CTNNAL1, CTPS2, CUBN, CUL1, CUL7, CXCL5, CYP1B1, DBI, DBT, DCAF5, DCLRE1B, DCLRE1C, DCUN1D4, DDI2, DET1, DGLUCY, DIAPH3, DIS3L2, DLG1, DLG4, DLGAP5, DMAC2L, DMC1, DMTF1, DNAI4, DNAJA1, DNAJC15, DNAJC6, DNMT1, DNPEP, DOCK9, DPP3, DRICH1, DROSHA, DSC2, DSC3, DTL, DTWD1, ECI2, ECT2, EEF1B2, EFCAB13, EGF, EGFR, EIF3J, EML5, ENKUR, ENSA, EPB41, EPB41L4A, EPG5, EPHX2, ERAP2, ERI2, ESPN, EWSR1, EXOG, EYA3, EYA4, EZH2, F5, FAM120A, FAM133B, FAM13A, FAM13B, FAM228A, FAM53B, FANCD2, FANCI, FANCL, FBN2, FBXO10, FBXO22, FBXW11, FBXW7, FCGR1A, FCHSD1, FCRL1, FCRL3, FCRL5, FDFT1, FECH, FERMT1, FGD3, FIZ1, FKBP9, FLACC1, FNDC3A, FOCAD, FOXJ3, FOXO3, FOXP1, FRAT1, FRG1, FXYD5, FYN, G2E3, GALNT1, GAPT, GBA1, GCFC2, GCSAML, GDPD3, GGTA1, GLDC, GLE1, GLRX5, GLS, GNG11, GOLGA8A, GOLGA8B, GOSR1, GPATCH1, GPATCH2L, GPBP1L1, GPR135, GPR15, GPR152, GPR21, GRB14, GRIN2B, GRINA, GRSF1, GYPA, GYPE, H2AC11, H2AC6, H3C10, H3C3, H3C8, H4C16, HADHB, HAUS1, HDGFL3, HEBP1, HELB, HFE, HIBCH, HMGN3, HMGN5, HMMR, HP, HP1BP3, IFNAR2, IGF2BP3, IKZF2, IMPG2, INSIG1, ISCA1, ITGA1, ITGA4, ITGB1, ITPKB, ITPR1, ITPRIP, JCHAIN, KANSL1, KCNH3, KCNH8, KCNQ5, KCTD11, KCTD3, KDM5A, KHDRBS2, KIF11, KIF14, KIF15, KIF20B, KIF21A, KIF23, KIF4A, KIZ, KLF12, KLHL28, KLHL9, KLRC1, KLRG1, KLRK1, KNL1, KPNA3, KRT18, KRT74, KRT8, KYNU, LARP1B, LATS1, LEPR, LETMD1, LGALS2, LILRB4, LIMD1, LONP1, LPAR1, LRBA, LRCH3, LRP1, LRRC37A3, LRRC8B, LRRFIP1, LRTOMT, LSM14B, LTBP1, LTC4S, LTN1, LUC7L3, MACF1, MAD2L2, MAF, MAMDC4, MAOA, MAST4, MATR3, MAX, MBNL2, MBNL3, MBOAT2, MBTD1, MCM10, MCM4, MED12L, MEIS1, MELK, MESD, MGLL, MGST1, MICU3, MIMS2, MINDY3, MINPP1, MIOS, MITD1, MITF, MKI67, MKKS, MMP19, MND1, MON2, MR1, MRTFB, MS4A14, MSANTD2, MTERF4, MTMR10, MXD3, MXI1, MYH10, MYH4, MYL6, MYO9A, N4BP2L1, NAF1, NBEA, NCAPG, NCAPH, NCOA5, NCOA7, NDUFAF6, NEDD9, NEIL3, NEK1, NF2, NFAT5, NFATC3, NFIA, NFX1, NID1, NIN, NOTCH2, NPIPB3, NR2C1, NR3C2, NRF1, NUDT4, NUP54, NUP62CL, NUSAP1, ODF2L, OGA, OTULIN, OTULINL, PAQR8, PARP15, PATJ, PBX3, PCDH9, PCID2, PCLAF, PCM1, PCNT, PDCD11, PDE4DIP, PDE7A, PDK1, PDS5B, PDZD9, PER3, PEX19, PFDN5, PFN2, PGM2L1, PHC3, PHOSPHO2, PI15, PI3, PIBF1, PID1, PIGL, PIK3AP1, PIP5K1B, PIWIL4, PLA2G7, PLCL1, PLEKHA1, PLOD2, PLP2, PLSCR4, PLXND1, PNISR, PNPLA8, POGLUT1, POLE, POMT1, POTEE, PPA1, PPIG, PPM1D, PPP2R3C, PPP2R5C, PRC1, PRDM2, PRELID2, PRKD3, PROS1, PRR11, PRTFDC1, PSIP1, PSPC1, PTBP3, PTGDR, PTGFR, PTGFRN, PTPN11, PTPN13, PTPRA, PTPRK, PUM3, PUS3, PVALB, PYHIN1, R3HDM1, RAB23, RAB27A, RAB34, RAB3IP, RABGAP1L, RAD21L1, RAD51B, RAD51C, RALGAPA1, RANBP17, RAP1GAP, RAPGEF1, RAPGEF6, RARS1, RASGEF1B, RASGRF2, RASGRP1, RBBP6, RBBP8, RBL1, RBL2, RBM14, RBM23, RBM33, RBM4, RBP7, RC3H2, RCHY1, RDM1, RELCH, REV3L, RFTN1, RFX3, RFXAP, RGL1, RGS17, RGS6, RIDA, RIOX2, RNF11, RORA, ROS1, RPIA, RPL11, RPL17, RPL30, RPL31, RPL35A, RPRD1A, RPS24, RPS27L, RRM2, RRM2B, RSAD2, RTTN, RUBCNL, RUFY3, RUNX1, S100A12, S100A8, SAMD1, SAMSN1, SANBR, SAXO6, SCAF11, SCAF8, SCAMP5, SCAPER, SCML1, SCN9A, SEC31A, SEC62, SENP7, SERINC3, SERPINB10, SERPING1, SERPINI1, SESN1, SFSWAP, SGO1, SGO2, SH3YL1, SIAE, SIMC1, SIN3A, SIRT5, SKA3, SLAMF1, SLC18A2, SLC20A1, SLC25A13, SLC25A15, SLC26A8, SLC34A2, SLC4A7, SLC60A2, SLC7A11, SLFN12, SLFN13, SLIRP, SLPI, SLTM, SMG1, SNX14, SOCS3, SOX6, SP140, SP140L, SP2, SPATA6L, SPG11, SPICE1, SPTA1, SPTBN1, SRSF5, SS18, SSX2IP, ST3GAL1, STAB1, STAM2, STAMBPL1, STARD8, STIL, STX17, STX1B, STXBP5, SUPT7L, SUSD3, SVBP, SYNE1, SYTL2, TAF9, TAMM41, TARDBP, TAS2R13, TAS2R20, TAS2R3, TAS2R31, TAS2R4, TBC1D19, TBC1D4, TBCA, TBCK, TBL1X, TCL1A, TDRD9, TEFM, TEKT2, TERF2, TESPA1, TET1, TEX9, TFDP1, TGIF2, THADA, THBS1, TLCD4, TMEM135, TMEM176B, TMEM40, TMEM63A, TMEM87A, TOM1L1, TOP2A, TP63, TPMT, TPX2, TRA, TRA2A, TRAPPC9, TRIB3, TRIM49, TRIM52, TRMO, TRMT13, TRMT44, TSC22D2, TSPAN7, TTC17, TTC3, TXNDC11, TYMS, UBAC2, UBAP2, UBE2C, UBE2E3, UBE2L3, UBE2Q2, UBE3B, UBXN2A, UGT1A9, UHRF1, ULK4, USP12, USP36, UTRN, UTY, VRK2, VTI1A, WAC, WASF3, WDHD1, WDR33, WDR7, WFDC11, WRNIP1, WWOX, XK, XRRA1, YLPM1, YME1L1, YWHAE, ZBED5, ZBTB1, ZBTB20, ZBTB4, ZBTB44, ZEB2, ZFAND6, ZFC3H1, ZFYVE27, ZFYVE9, ZHX1, ZMYM6, ZNF107, ZNF121, ZNF133, ZNF226, ZNF236, ZNF280D, ZNF354B, ZNF407, ZNF44, ZNF45, ZNF507, ZNF510, ZNF528, ZNF546, ZNF569, ZNF587, ZNF614, ZNF738, ZNF75A, ZNF83, ZNF875, ZWILCH, ZWINT, ZXDC
Column: DataSheet_1.xlsx-Table1-Unnamed_1
Caption: DEG numbers for BD, SZ, and LOD were 805, 646, and 189, respectively ( **Supplementary Table 1**)  Click here for additional data file

Genes (107): ACVR1C, ADAM23, ADM, ADTRP, AIM2, AK5, ANK3, ANKK1, APLN, BEND7, BLNK, BMX, CA4, CACNA1E, CATSPER2, CD22, CDHR3, CELSR1, CKAP4, CR2, CRIP3, CYP27A1, CYP4F3, DAAM2, DDHD2, DNAAF11, DNASE1L3, DRC1, DTX1, EBF1, ELOVL4, ENTPD2, EPAS1, EXD2, FAM151A, FAM153A, FAM177B, FCRL1, FCRL2, FGF9, GALNT14, GLIS2, GPM6B, GPR27, HOOK1, IGLL1, IGLL5, IL1R1, INHBB, INSC, KCNG1, LCTL, LMTK1, LOXHD1, LRRC4, MAGED4B, MGAM, MMP9, MSRB2, NFU1, NIBAN3, NLRP7, NQO2, NR6A1, NRG1, NT5E, NUP62CL, OXER1, P2RX5, PACRGL, PALM2AKAP2, PCBP3, PDE4DIP, PDE9A, PLEKHG1, PLPP3, POGLUT2, RAD54B, RLN1, SH2D4B, SH3PXD2A, SLC16A10, SLC22A1, SLC22A4, SLC9B1, SLF2, SPDYE8, SPIB, SPINK2, SPON1, SPRY1, SRXN1, SYN2, TGM3, TOP6BL, TPST1, TRPM6, TXNRD3, USP45, UST, UTS2, VNN1, VSIG4, WNT7B, ZNF331, ZNF396, ZSWIM5
Column: DataSheet_1.xlsx-Table1-Unnamed_2
Caption: DEG numbers for BD, SZ, and LOD were 805, 646, and 189, respectively ( **Supplementary Table 1**)  Click here for additional data file

Genes (623): ABCA5, ABCC8, ABCG1, ABI1, ACKR1, ACP2, ACTA2, ACVRL1, ADGRB1, ADNP, ADRA1A, AGMO, AKT1, ALAS1, ALDH3A1, ALDH4A1, AMOTL1, AMPD3, ANO7, ANTXR1, AP3D1, APH1A, APOL2, ARHGAP25, ARHGAP28, ARHGAP9, ARMCX3, ARRB2, ATP2B3, ATP6V0A1, ATP8B1, ATP8B3, B4GALNT3, B4GALT2, BANK1, BBOX1, BBS5, BCL2L14, BDNF, BEX3, BICD1, BLK, BMF, BMP3, BNIPL, BRI3, BRIP1, BSPRY, C10orf67, C11orf71, C16orf46, C1QTNF3, C1QTNF5, C1orf185, C1orf198, C4orf36, C6orf141, C9orf57, CA12, CABP7, CACNA1D, CACNB2, CAPRIN2, CARF, CARMIL1, CCDC120, CCDC134, CCDC184, CCK, CCL26, CCNE1, CD33, CD5L, CD79A, CD79B, CD8A, CDC7, CDH10, CDH6, CDIPT, CDK1, CDK16, CEACAM18, CELSR1, CERT1, CFAP68, CFAP77, CGB1, CHEK1, CHI3L1, CHRNA2, CLCN1, CLCN4, CLDN7, CLDND1, CLTRN, CMTM4, CNGB1, CNGB3, CNNM2, CNNM4, COL4A4, COL4A6, COLEC11, CPNE1, CPO, CPXM1, CREB5, CRYGA, CSF3, CSF3R, CSTPP1, CTLA4, CTNND1, CTSB, CTXN3, CUL4B, CXCL1, CXCL10, CXCR2, CYLD, DBH, DBNDD1, DDB1, DDR2, DEFB132, DEFB135, DHRS1, DHRS9, DLX2, DMRT1, DMTF1, DNAJC16, DNMT3B, DPP6, DPRX, DPY19L2, DUOXA1, DUSP4, DYNC2LI1, DYRK1A, ECM1, EDA, EDN1, EDN2, EEPD1, EFCAB8, EGFLAM, EGR2, EHMT1, EIF4G1, EIF5A, EIF5AL1, ELMO3, ENC1, ENOX2, ENPP3, ENSA, ENTPD3, ENTREP3, EPHX3, EPPIN, ERAS, ERVFRD-1, ETNPPL, ETV2, EXOC2, EXTL2, EYA2, FAF2, FAIM, FAM110B, FAM216B, FAXDC2, FGA, FGD3, FGF12, FGFR2, FLT1, FOXL1, FOXN3, GABRG3, GABRR3, GAGE10, GALNT10, GALNT8, GART, GAS2L1, GBA2, GDAP1L1, GDPD1, GFRA2, GIGYF1, GIGYF2, GJA8, GJB5, GM2A, GNRHR, GPHN, GPHRA, GPR150, GPR162, GPR17, GPR37L1, GPT2, GPX2, GPX6, GRHL1, GRIA2, GRID1, GRIK2, GSPT1, GSTA2, GTF2H1, GXYLT1, GYPB, HAL, HAP1, HAS1, HCAR1, HCFC2, HCN3, HDHD5, HMGCLL1, HOMER3, HOXC6, HRH4, HTR3A, ICOS, IFNLR1, IGDCC3, IKZF4, IL36R, ING1, IQCF6, ISL2, ITIH4, ITM2C, ITPRIP, IZUMO1R, JPH2, KANK1, KAT2A, KCNA5, KCND3, KCNH4, KCNIP3, KCNIP4, KCNJ1, KCNJ13, KCNJ14, KCNK7, KCTD15, KDM5D, KHK, KIF13B, KIF23, KIF2A, KIF4B, KLHL5, KLHL7, KLK12, KRT10, KRTAP10-9, KRTAP21-2, KRTAP22-1, KRTAP25-1, KRTAP5-2, LAMA4, LAMB3, LATS2, LCE2D, LCE6A, LDB1, LFNG, LGALS14, LHFPL3, LHFPL7, LMO7, LMX1A, LPCAT4, LRCH2, LRIG3, LRIT2, LTB4R2, LY6D, MACROD1, MAGED4B, MAL2, MAPK8, MAPKAPK2, MAPRE3, MBNL1, MC4R, MCM3, MECOM, MECR, MED18, MELTF, MID1, MIER3, MKI67, MKS1, MPPED1, MRGPRX1, MRPL39, MSI2, MTCL3, MTMR2, MUC1, MUC21, MVP, MYBPC1, MYL3, MYOG, NAT1, NAT8, NBAS, NCR2, NCS1, NEK11, NEU4, NF2, NFRKB, NGB, NIPA2, NKAIN4, NLRP9, NOX1, NPAP1, NPFFR2, NPHP3, NRG1, NRP1, NRP2, NUDCD1, NUDT10, NUDT2, NUP155, NUP188, ODF4, OLR1, OOEP, OPHN1, OPN1MW2, OPRL1, OR10A4, OR13H1, OR2A2, OR2F1, OR2T1, OR2T6, OR4D2, OR4N2, OR51B4, OR7C2, OR8B12, OR8B3, OSGIN1, OTUD7A, OVOL1, P2RY4, P2RY6, P4HA3, PABPC1L2A, PABPC1L2B, PACS1, PAICS, PAIP2, PAK5, PAN2, PAX4, PC, PCDHA13, PCDHA3, PCDHA5, PCDHA6, PCGF2, PDE4DIP, PDIA4, PDK3, PDYN, PELI3, PGM5, PHLDB1, PHLPP2, PILRB, PIP5K1A, PLA2G4C, PLA2G4D, PLA2G4E, PLAC1, PLPPR2, PLXNA1, PMEL, PNCK, PNMA2, POM121L12, POU6F2, PPARG, PPIL3, PPOX, PPP1R10, PPP1R1C, PRDM11, PREPL, PREX2, PRICKLE2, PRKAB2, PRKCG, PRMT8, PROM2, PRR20B, PRSS8, PRX, PSMB5, PTBP1, PTDSS2, PTPN21, PTPN3, PTPN7, QSOX2, RAMP3, RASGEF1B, RASL11A, RASSF5, RASSF6, RBPMS, REC8, RECK, REEP6, RFPL4B, RFX1, RGSL1, RIMBP2, RIMS2, RIN1, RLF, RMDN2, RNASE4, RNF186, RORA, RPL10L, RRBP1, RRH, RTP5, RUNX1T1, S100A13, SALL1, SAP130, SARDH, SATB2, SCAP, SCGB2A1, SCNN1A, SDCBP2, SEC14L4, SERPINA9, SERPING1, SF1, SH3RF2, SHOX, SIL1, SIRPA, SLC12A6, SLC17A4, SLC18A1, SLC1A5, SLC22A12, SLC22A14, SLC22A24, SLC22A25, SLC24A3, SLC27A2, SLC29A1, SLC2A12, SLC30A10, SLC30A7, SLC35G2, SLC38A11, SLC39A7, SLC44A4, SLC45A1, SLC45A4, SLC5A2, SLC5A4, SLC60A1, SLC6A11, SLC6A18, SLC6A9, SLC75A1, SLC7A7, SLC9C2, SLCO4A1, SMAD5, SMO, SNAP25, SNRPN, SNX11, SORBS1, SPATA18, SPATC1L, SPATS1, SPG21, SPINK14, SPIRE2, SPP1, SPRR2D, SPRR2G, SPRR4, SRY, SSMEM1, SSTR4, STAR, STOX2, SYBU, SYDE1, SYTL2, SYTL4, SZRD1, TAC4, TAF1C, TAFA2, TAGLN2, TAGLN3, TBC1D5, TBCK, TBL2, TBX20, TBXAS1, TCEAL1, TCTN1, TDRP, TEDDM1, TERB1, TERB2, TEX35, TEX38, TFF1, TGFA, TGIF1, THOC2, THOC5, TIPARP, TKFC, TKTL1, TMC5, TMC7, TMC8, TMCC2, TMEM100, TMEM198, TMEM217, TMEM270, TMEM37, TMLHE, TMPRSS15, TMPRSS3, TNFRSF21, TNIP3, TOP2B, TPD52, TPD52L3, TPRA1, TPST2, TPTE2, TRABD2A, TRAF5, TRAK2, TRIM66, TRIM7, TRIM71, TRRAP, TSC1, TSHR, TSPAN16, TSPAN4, TSPEAR, TXNDC2, TYRP1, UBAP2L, UBD, UBE2D3, UGDH, UGT2B4, URB2, USP4, USP9Y, VAV3, VPS13D, VPS4B, WDCP, WNT2, WNT7B, WRAP53, XAGE3, XPC, ZAR1L, ZBTB18, ZBTB20, ZC3HAV1L, ZDHHC19, ZDHHC4, ZFYVE9, ZIC2, ZMPSTE24, ZNF132, ZNF133, ZNF189, ZNF200, ZNF280B, ZNF286A, ZNF292, ZNF311, ZNF334, ZNF596, ZNF619, ZNF750, ZNF772, ZNF846, ZP2, ZSCAN31, ZYX
Column: DataSheet_1.xlsx-Table1-Unnamed_3
Caption: DEG numbers for BD, SZ, and LOD were 805, 646, and 189, respectively ( **Supplementary Table 1**)  Click here for additional data file

Paper: PMC8854505
